Source: Rummagene, which extracts columns of genes from supplementary tables. Genes are given as human symbols even where the study used another organism, and not in the table's order.

Genes (20): APAF1 ATM BCL2 BCL2L11 BNIP2 DHFR EZH2 FOXM1 FOXO3 HDAC4 HMGA2 KRAS MYBL2 PPP2R1B PRDX2 TCEAL1 TYMS VEGFA WEE1 ZEB1
Column: WJG-24-2949.nxml--Known_molecular_target_s_in_CRC
Caption: the induction of chemoresistance and they also represent emerging prognostic markers to indicate treatment success[144-14**6**]  A list of representative miRNAs involved in drug resistance to colorectal cancer therapyCyclin D, c-myc, E2F, RASBIMMYBL2BNIP2hMSH2 and hMSH6APAF-1-HDAC4DHFRWEE1ATMp21PPP2R1BSIRT1, KIT, LDHA, TGF-β, SMAD4NOTCH-1FOXO3HMGA2EMT-related genesPRDX2TYMSEZH2FOXM1BCL2ZEB1ATG7, ULK1VEGFWnt/β-catenin negative regulatorsKRASEGFR, ERK1/2, AKT

Paper: PMC6054943
